Paper: PMC9791575
Gene lists read by software from the paper's tables and supplementary files (Rummagene). Names were converted to human gene symbols, whatever the organism studied; row order is not kept.

Column: WJD-13-1122.nxml--Unnamed_0
Caption: Chemokines are a family of secretory proteins with low molecular weight (8-**1**)  Notable chemokines and their function at different stages of wound healing with their relative expression in normal vs diabetic conditionCXCL4/platelet factor 4CCL2CCL5CXCL8CCL3CXCL11CXCL12
Genes (6): CCL3 CCL2 CXCL8 CCL5 CXCL11 CXCL12
